Paper: PMC13815729
Gene lists read by software from the paper's tables and supplementary files (Rummagene). Names were converted to human gene symbols, whatever the organism studied; row order is not kept.

Column: mmc1.docx-4-Unnamed_0
Genes (14): IL6, TLR4, BDNF, IL10, IL1B, IL4, TLR2, IL13, CCL2, CRP, IL7, IL2, TNF, IL17A

Column: mmc1.docx-5-Exposure; mmc1.docx-7-Exposure
Genes (11): BDNF, CRP, IL7, TLR4, TLR2, IL10, IL4, CCL2, TNF, IL13, IL17A
